Gene lists read by software from the paper's tables and supplementary files (Rummagene). Names were converted to human gene symbols, whatever the organism studied; row order is not kept.

Genes (8): MYC, NVL, TPP1, MCRS1, ATF7, SMARCA4, PML, PIF1
Column: 41419_2024_Article_6454.nxml-Table_2-Associating_binding_partners_of_TERT

Paper: PMC10817947
